Source: Rummagene, which extracts columns of genes from supplementary tables. Genes are given as human symbols even where the study used another organism, and not in the table's order.

Genes (1346): ABAT, ABCA10, ABCA13, ABCA3, ABCA4, ABCB1, ABCB11, ABCC4, ABCG1, ABHD15, ABHD16A, ABI2, ABL1, ABLIM1, ACACB, ACAN, ACAP2, ACE, ACKR4, ACMSD, ACOD1, ACSM3, ACTB, ADAD2, ADAM10, ADAM23, ADAM7, ADAMDEC1, ADAMTS18, ADAMTS3, ADAMTS6, ADAMTSL1, ADCK5, ADCY1, ADCY10, ADCY8, ADCY9, ADGRB3, ADGRG4, ADGRV1, ADRB1, AEBP1, AFF1, AFF3, AFP, AGBL4, AGRN, AGT, AGTR1, AHNAK, AHNAK2, AHR, AHSG, AIMP2, AK2, AK9, AKAP6, AKNA, AKR1B1, ALDH1B1, ALDH6A1, ALK, ALLC, ALPK3, ALS2CL, AMER3, AMZ1, ANK3, ANKFN1, ANKIB1, ANKLE1, ANKRD17, ANKRD35, ANKRD63, ANO5, ANO9, AP5Z1, APC, APC2, APCDD1L, APH1B, APOA4, APOA5, APOB, APOE, APPL1, APTX, ARFGEF1, ARFGEF3, ARG1, ARGLU1, ARHGAP10, ARHGAP25, ARHGEF16, ARHGEF18, ARHGEF26, ARID5A, ARL16, ARMC2, ARMC5, ARRDC1, ARSG, ASCC3, ASCL2, ASGR1, ASNS, ASPRV1, ASTN1, ASXL3, ATAD3A, ATM, ATP12A, ATP13A1, ATP13A5, ATP1A3, ATP2A3, ATP2C2, ATP6V0A2, ATP8A2, ATP8B1, ATP8B4, ATRIP, ATRNL1, AWAT1, AZGP1, BAAT, BAZ1B, BAZ2B, BCL9, BCL9L, BCOR, BECN1, BFAR, BICDL2, BIRC6, BIVM-ERCC5, BLTP2, BLVRB, BMPER, BNC1, BOD1L1, BPIFB6, BPIFC, BRAF, BRD4, BRINP1, BRME1, BTBD1, BTNL9, BUD23, C10orf90, C11orf65, C12orf42, C18orf21, C1QL1, C1QL4, C1QTNF6, C1S, C3, C4orf17, C5orf46, C6orf118, C8orf34, C8orf74, CA9, CACNA1A, CACNA1E, CACNA1H, CACNA2D2, CACNA2D3, CAD, CADPS2, CALCR, CAMKMT, CAMTA2, CAPZA3, CASD1, CATSPERT, CBLC, CCDC121, CCDC154, CCDC181, CCDC39, CCDC87, CCKAR, CCPG1, CCSER1, CCT6B, CCT8L2, CD163, CD1A, CD1B, CD207, CD247, CD300E, CD53, CD80, CDC14A, CDC50A, CDCA5, CDH10, CDH12, CDH17, CDH26, CDK18, CDK6, CDKN2A, CEACAM5, CELA1, CELSR2, CELSR3, CEMIP, CEP192, CEP290, CEP350, CEP83, CEP85L, CEP89, CFAP43, CFAP44, CFAP61, CFAP91, CFH, CGNL1, CHD3, CHI3L1, CHL1, CHRNA2, CHRNA7, CHRNA9, CHRNB4, CHST15, CHST2, CHST4, CHST7, CHST8, CHST9, CHTF18, CIDEC, CILP, CIMIP1, CIZ1, CLASP1, CLCNKA, CLDN18, CLEC14A, CLEC4G, CLHC1, CLNK, CLSTN3, CLU, CLUH, CMKLR2, CMTR1, CNGA1, CNGA3, CNNM3, CNTN2, CNTN4, CNTNAP4, COG6, COG7, COL11A2, COL13A1, COL14A1, COL16A1, COL18A1, COL24A1, COL26A1, COL2A1, COL4A1, COL4A3, COL5A2, COL6A5, COL7A1, COLEC12, COLQ, COQ2, COQ4, CPA2, CPA5, CPEB2, CPNE4, CPNE7, CPVL, CPZ, CRACR2A, CRB1, CREB3L1, CRHBP, CRHR1, CRIM1, CRMP1, CRNKL1, CROCC, CRPPA, CRYGB, CSF3R, CSMD1, CSMD2, CSNK1G2, CSRNP2, CST8, CTCF, CTPS1, CTTNBP2, CUEDC1, CUZD1, CXCL10, CXCR1, CYB561, CYP11B1, CYP2E1, CYP4B1, CYP4F11, CYP4F2, CYSRT1, CYTIP, DAAM1, DACT1, DCAF1, DCHS2, DCLK3, DCST2, DCTN3, DDR1, DDX10, DDX11, DDX23, DDX4, DDX42, DDX60L, DEFB121, DEFB4A, DHX38, DIDO1, DIPK1C, DIS3, DISP3, DLC1, DLG2, DLGAP3, DLK1, DMRTA1, DMRTB1, DMRTC2, DMXL1, DNAAF5, DNAH11, DNAH12, DNAH14, DNAH17, DNAH2, DNAH3, DNAH6, DNAH9, DNAJB2, DNAJB5, DNAJB7, DNAJC4, DNM2, DOCK1, DOCK6, DOCK8, DOK6, DPYS, DPYSL5, DRC2, DRC8, DSC2, DSC3, DSCAML1, DSG3, DSG4, DTD1, DTNA, DTX1, DUOX2, DUSP10, DUSP12, DYNC1LI2, DYNC2H1, DYRK1A, EDA2R, EDAR, EDEM3, EDRF1, EI24, EIF3D, EIF4E3, ELN, ELOVL4, EMC10, EML2, EML3, EMX2, ENKUR, ENPP2, EP400, EPB41L2, EPHA8, EPHB3, EPHB6, EPHX1, EPM2A, ERC1, ERCC2, ERCC4, ERICH3, ERN2, ERP44, ERVFRD-1, ESAM, ESPN, EVC2, EXO1, EYS, FAM149A, FAM186A, FAM47B, FASN, FASTKD2, FASTKD4, FAT1, FAT3, FBN3, FBP2, FBXO30, FBXO36, FBXO39, FBXO40, FBXW10, FCAMR, FCGBP, FCHO1, FCRL2, FCSK, FGFRL1, FHDC1, FLG, FLII, FLNB, FLT4, FLYWCH1, FMNL2, FNDC1, FNDC3B, FOLH1, FOXRED2, FPGT-TNNI3K, FREM3, FRG2B, FRG2C, FRMD5, FRY, FRYL, FTCD, G6PC1, GAB4, GABRA2, GABRA4, GAL3ST2, GALK1, GAREM2, GASK1B, GATAD2B, GBA1, GBP1, GBP6, GBX2, GCSAML, GDF10, GDPD4, GEMIN6, GIMAP4, GIPC1, GJC1, GLB1L2, GLIS3, GLYATL1, GNLY, GON4L, GPN1, GPR149, GPR162, GPR171, GPR6, GPR63, GPSM3, GPT, GRB14, GRIA4, GRID2IP, GRIN2A, GRM1, GRM8, GRSF1, GSE1, GTF2E2, GTSF1L, GUCY2F, GUK1, H3-3B, H4C2, HAAO, HASPIN, HCN1, HDAC9, HEATR4, HEATR5A, HEPH, HERC1, HEXD, HEY1, HHIPL1, HKDC1, HLA-C, HLA-DRB5, HMCN1, HMX1, HOXB1, HOXC12, HPN, HR, HRNR, HS1BP3, HTATSF1, HTR1E, HTT, HYAL4, ICAM3, IDO1, IDO2, IDUA, IFT140, IGSF22, IGSF8, IKZF1, IL10, IL18R1, IL31RA, IL36R, ILDR1, INF2, INO80D, INTS9, INTU, IQCF5, IQUB, IRAK4, IRS2, ISM2, ITCH, ITGAE, ITIH1, ITIH5, ITLN2, ITSN1, JAG2, JCAD, JMJD1C, KALRN, KANK4, KATNAL1, KCNA2, KCNA5, KCNG2, KCNH2, KCNIP2, KCNJ18, KCNQ1, KCNQ2, KCNQ5, KCNS1, KCNS2, KCNU1, KDM6B, KDR, KIAA0232, KIAA0319, KIAA1210, KIAA2012, KIF14, KIF1C, KIF20B, KIF3B, KIR2DL1, KLC3, KLC4, KLHDC7A, KLHL13, KLK5, KLK7, KLRD1, KLRG1, KMT2C, KMT2E, KPNA7, KPNB1, KRABD3, KRIT1, KRT20, KRT25, KRT31, KRT34, KRT35, KRT72, KRT86, KRTAP12-4, KRTAP15-1, KRTAP4-7, L1TD1, LAMA2, LAMA5, LAMB2, LAMB3, LAMB4, LAMC3, LCN6, LCT, LENG9, LEPR, LGR4, LHCGR, LIMD2, LLPH, LMTK2, LONRF1, LOXHD1, LRFN3, LRIG3, LRP1B, LRP2, LRP6, LRRC23, LRRC36, LRRC46, LRRC70, LRRIQ1, LTBP4, LTF, LUZP4, LY6G6F, LY9, LYG2, MACC1, MADD, MAGEB5, MAGEC2, MAGEH1, MAGI3, MAIP1, MAML2, MAP3K11, MAP3K21, MAP7D1, MAPK3, MAPKBP1, MARCO, MAST2, MAST4, MATN4, MBNL1, MCF2L, MCTP1, MDC1, MED1, MED12L, MED13L, MEI1, MEOX2, MESP2, METAP1D, METTL22, MGAM, MGAM2, MICAL2, MIS18BP1, MKRN3, MLEC, MLPH, MLXIPL, MLYCD, MMADHC, MMEL1, MMP1, MMP19, MMP3, MMRN1, MOG, MPO, MPP3, MRC2, MROH5, MROH6, MRPL35, MTARC2, MTMR14, MTMR4, MTUS2, MUC12, MUC16, MUC20, MUC3A, MUC5B, MUC7, MXRA5, MYBPC1, MYBPHL, MYCBP2, MYCBPAP, MYG1, MYH10, MYH6, MYH7, MYLK3, MYO18A, MYO7B, MYO9A, MYOM2, MYT1L, NAGLU, NAGS, NALF1, NAPG, NAV2, NBAS, NCAPG, NCAPG2, NCBP3, NCKAP1, NCKAP5, NCOA2, NDN, NDST1, NDST2, NEFM, NEURL4, NEUROG1, NFASC, NFAT5, NFU1, NHERF4, NID1, NKAPL, NKX2-4, NLGN1, NLRC4, NLRP11, NLRP12, NLRP2, NLRP3, NLRP5, NLRP8, NLRX1, NMUR2, NOD1, NONO, NOS2, NOSIP, NOTCH3, NOTCH4, NOTUM, NPC1L1, NPSR1, NR1D1, NR5A2, NRG3, NRK, NRXN3, NSD1, NSD2, NSUN7, NT5DC2, NTHL1, NTN4, NTNG1, NTRK3, NUCB2, NUDT13, NUP35, NUP85, NWD1, NXPH2, NYAP1, NYNRIN, OBSCN, ODAD2, ODAD3, ODF1, OMD, OPTC, OR10S1, OR13D1, OR13F1, OR1E1, OR1E2, OR1F1, OR1S1, OR2AP1, OR2F2, OR2T2, OR2W3, OR4A16, OR4D2, OR4D6, OR4Q3, OR4X2, OR51A7, OR51E2, OR51S1, OR51T1, OR52E4, OR52E6, OR52I2, OR52M1, OR5AN1, OR5B21, OR5D13, OR5H14, OR5I1, OR5L1, OR5M8, OR5M9, OR6C1, OR6C70, OR6C75, OR6M1, OR8B2, OR8G1, OR8J1, OR9G4, OR9Q2, OSBPL8, OSGIN2, OSMR, OTOGL, OXR1, P4HA1, P4HB, PABPC3, PABPC4, PAH, PALM3, PALMD, PAPPA2, PARP11, PARP14, PAX1, PAX3, PAXX, PCDHAC1, PCDHAC2, PCDHB12, PCDHB14, PCDHB5, PCDHGA2, PCDHGA5, PCDHGA7, PCDHGA8, PCDHGB3, PCDHGB6, PCDHGB7, PCDHGC5, PCED1B, PCLO, PCNX2, PCNX3, PDE4B, PDHA2, PDIA5, PDP2, PGCKA1, PGP, PHF20, PHF3, PHKB, PI15, PIAS1, PIBF1, PIEZO2, PIGR, PIK3C3, PIK3R4, PIKFYVE, PITPNM2, PKD1, PKDCC, PKHD1, PKHD1L1, PKMYT1, PKN1, PKP1, PLA1A, PLA2G12B, PLA2G4F, PLCB4, PLCG1, PLCH1, PLCL2, PLCXD2, PLD1, PLEC, PLEKHA6, PLEKHG2, PLEKHG3, PLEKHS1, PLG, PLSCR4, PMFBP1, PNLIPRP2, POGZ, POLA2, POLR3A, POTEE, POTEM, POU3F3, POU3F4, PPA1, PPAN-P2RY11, PPARGC1A, PPFIA2, PPFIA3, PPFIA4, PPIE, PPP1R3A, PRAG1, PRAMEF2, PRB1, PRB2, PRG4, PRICKLE2, PRKAA1, PRKAB1, PRKACA, PRKAR1B, PRKCB, PRKN, PRPF38B, PRR32, PRR5-ARHGAP8, PRRC2A, PRSS2, PRSS54, PRTG, PSD2, PSG11, PSG3, PSG4, PSMA4, PSMA7, PSMA8, PSMB3, PSMD11, PSMD8, PTEN, PTPN13, PTPN14, PTPRH, PTPRK, PTPRN, PTPRQ, PTPRT, PXDN, PXDNL, PYHIN1, QRICH2, RAB27A, RAB36, RAC1, RAD21L1, RAD54L, RADIL, RALY, RBM14, RBM15, RBMXL3, REG1A, RELN, RERGL, RESF1, REXO1, RFC1, RFFL, RFX3, RGL4, RGMA, RGPD4, RGS4, RHBDF2, RHO, RIC8A, RILP, RIMBP2, RIMS2, RIPK4, RIPOR3, RLN3, RNF207, RNF217, RNF220, ROS1, RP1, RP1L1, RPAP1, RPP40, RPRD2, RPS6KA4, RPTOR, RPUSD1, RRP9, RSAD2, RTL1, RXFP2, RXFP3, RYR1, S1PR1, S1PR3, SACK1B, SAMD14, SAMD7, SAMD8, SAMD9L, SAMSN1, SAP130, SBK3, SCAND3, SCARA3, SCN11A, SCN3A, SCN9A, SCNN1D, SDE2, SEC24B, SEC24C, SEC63, SELENOT, SEMA4F, SEMA5B, SEMG2, SEPTIN10, SERPINA5, SERPINB11, SERPINB12, SERPINB13, SERPINB7, SERPINB8, SERPINF2, SESN1, SETD1A, SETD5, SETX, SEZ6L, SGCZ, SGTA, SH2D3C, SH3GL1, SHANK2, SHMT2, SHPRH, SIGLEC14, SIGLEC7, SIGLEC8, SIK3, SIPA1, SIRAL2, SLC10A4, SLC12A2, SLC12A3, SLC12A5, SLC16A12, SLC17A6, SLC18A1, SLC1A2, SLC22A10, SLC22A3, SLC22A6, SLC26A7, SLC33A2, SLC34A2, SLC35A4, SLC37A1, SLC37A4, SLC38A8, SLC39A6, SLC3A1, SLC45A4, SLC46A3, SLC47A2, SLC4A10, SLC4A3, SLC4A4, SLC4A5, SLC4A9, SLC5A12, SLC6A5, SLC7A10, SLC7A14, SLC7A4, SLC8B1, SLC9B2, SLCO1A2, SLCO1B3, SLIT1, SLIT2, SLIT3, SLX4, SMARCA1, SMARCA5, SMC6, SMCR8, SMG9, SMTNL1, SMURF1, SMYD4, SNAP47, SNAPC4, SNX20, SNX22, SOFU1, SON, SORCS3, SORL1, SP9, SPAG9, SPATA16, SPATA31E1, SPATA31H1, SPHKAP, SPMIP7, SPMIP8, SPNS3, SPTA1, SPTB, SPTBN2, SRCAP, SRSF6, SSX2IP, ST18, ST6GAL2, ST6GALNAC1, STAB1, STAB2, STARD3, STARD9, STIM2, STING1, STK31, STK4, STRADA, STRBP, STXBP4, STXBP5L, SUGP1, SULF2, SULT1A1, SUMF1, SUPT20HL1, SUSD5, SVEP1, SYNDIG1L, SYNE1, SYNE2, SYNGR4, SYNM, SYNRG, SYTL4, TAAR2, TAAR5, TAAR6, TAF5L, TAMALIN, TAS1R2, TAS2R16, TATDN2, TBC1D1, TCAP, TCHHL1, TDP1, TENM1, TESK1, TESMIN, TEX13C, TGFBR3, TGM6, THOC5, THRB, THSD7B, TIPE3, TKFC, TKT, TMC3, TMC7, TMEM144, TMEM184A, TMEM201, TMEM210, TMEM222, TMEM47, TMEM63B, TMEM71, TMEM8B, TMPRSS11B, TMPRSS15, TMPRSS9, TNC, TNFRSF18, TNFRSF1A, TNIK, TNIP1, TNRC18, TNRC6C, TNS1, TNS4, TOP2B, TOP3A, TOPAZ1, TPTE, TPX2, TRAF2, TRAP1, TRAPPC11, TRAPPC12, TRAT1, TRERF1, TRIM16, TRIM32, TRIM33, TRIM6-TRIM34, TRPC1, TRPM3, TRRAP, TSBP1, TSGA13, TSPAN12, TSPYL6, TTC14, TTC9C, TTN, TUBA3C, TUBD1, TUT1, TUT7, TWF2, UBE2E2, UBE3D, UBE4A, UBR3, UFL1, UGT2B17, UGT3A1, UNC13D, UNC79, UNC80, UPB1, UPK3A, URB1, USH1C, USHBP1, USP24, USP43, UVSSA, VCAN, VGLL4, VILL, VIPR2, VIRMA, VN1R5, VNN2, VPS13C, VPS13D, VPS16, VPS53, VPS9D1, VWA5B2, VWDE, WDFY3, WDR17, WDR73, WDR82, WDR90, WFS1, WIPF1, WIPF3, WSCD1, XAB2, XDH, XKR3, XPOT, YTHDF1, YTHDF2, ZAN, ZBED4, ZBTB16, ZBTB40, ZC3H14, ZC3H6, ZCCHC2, ZDBF2, ZDHHC16, ZDHHC8, ZFP28, ZFP64, ZGRF1, ZIC1, ZNF160, ZNF184, ZNF20, ZNF208, ZNF234, ZNF236, ZNF266, ZNF273, ZNF28, ZNF285, ZNF296, ZNF33A, ZNF33B, ZNF385D, ZNF423, ZNF469, ZNF486, ZNF488, ZNF512B, ZNF532, ZNF536, ZNF546, ZNF549, ZNF551, ZNF561, ZNF563, ZNF592, ZNF597, ZNF600, ZNF611, ZNF619, ZNF623, ZNF646, ZNF683, ZNF736, ZNF761, ZNF790, ZNF804B, ZSCAN30, ZSCAN5B, ZSWIM3
Column: 13073_2019_654_MOESM2_ESM.xlsx-MDST8_tsv-gene_name

Genes (763): A2M, AADACL4, AARS1, AARS2, ABCA13, ABCB11, ABCC3, ABCC5, ABCG1, ABCG5, ABHD11, ABHD17A, ACACB, ACADM, ACADVL, ACAN, ACD, ACLY, ACR, ADAD2, ADAM10, ADAM22, ADAMTS20, ADAMTSL1, ADCK1, ADCY8, ADGRE3, ADGRG3, ADGRL4, ADRA2A, ADSS1, AFF1, AGPS, AGTR2, AHCTF1, AHDC1, AHNAK2, AK2, AKAP8L, AKR7A3, ALDH1A2, ALMS1, ALOX15, ALPK2, ALPK3, ALS2, ALX4, AMFR, AMZ1, ANAPC7, ANK2, ANKDD1B, ANKRD6, ANKRD62, ANO2, ANO3, ANO5, ANXA11, ANXA3, AOAH, AOC2, AP1G2, AP3D1, APOB, APOC2, ARFGAP1, ARHGEF18, ARMC9, ASB18, ASH1L, ASIC2, ASIC4, ATAD2, ATG4A, ATOSA, ATP5F1D, ATP6V0B, ATP7A, ATPAF1, ATR, ATXN2, BACH2, BAG3, BAHD1, BCL2L12, BCR, BEAN1, BRD8, BRSK1, BTBD8, BTN3A1, C11orf16, C16orf46, C2CD3, C5, C6orf118, C6orf132, C6orf141, CACHD1, CACNA1H, CACNB4, CAPN11, CAPN13, CASP8AP2, CCDC185, CCDC38, CCNP, CD1B, CD2AP, CDH1, CDH12, CDH19, CDH24, CDH26, CDHR2, CDSN, CEP170, CEP290, CFAP46, CFAP58, CGNL1, CHPF, CHST15, CHST6, CIAO3, CIC, CLDN1, CLEC4E, CLEC4F, CLMP, CLUL1, CMPK2, CMYA5, CNGA1, CNNM3, CNPPD1, COL12A1, COL20A1, COL5A1, COL5A2, COL6A3, COL6A5, COL9A3, COQ2, CPSF1, CREB3L3, CROCC, CSMD3, CSNK1G1, CST1, CTDP1, CTNNA3, CTSA, CTTNBP2NL, CUBN, CUL7, CUL9, CWC22, CXCR2, CYP27C1, CYP3A7-CYP3A51P, CYP4X1, DAAM2, DACT1, DAP, DARS1, DBF4, DBNDD1, DCHS2, DCLK2, DEFB119, DENND1C, DENND4A, DGKK, DGLUCY, DHX33, DHX34, DIP2B, DIP2C, DMBT1, DMXL1, DNAH1, DNAH11, DNAH14, DNAH5, DNAH8, DNAH9, DOP1A, DOP1B, DOT1L, DPY19L1, DRD4, DSC2, DSG1, DST, DTL, DYNC1H1, DYNC2I2, DZIP1L, E4F1, EGFR, EIF4ENIF1, ELAC1, EMC1, EMG1, ENPP2, EP400, EPB41L4B, EPGN, EPHB4, EPRS1, ERV3-1, ESF1, ESR2, ETFDH, EVA1C, EVC, EXPH5, FADD, FAM120A, FAM135A, FAM180B, FAM186B, FAM47C, FANCE, FANCM, FAT3, FBLN2, FBXO42, FBXW8, FCER1A, FCGBP, FCGR1A, FGF14, FHDC1, FIRRM, FITM1, FLG, FMN2, FNDC1, FOXC2, FOXR1, FTCD, FYB1, GABRA6, GAK, GANC, GAPDH, GAR1, GATA5, GBP7, GCC2, GCLC, GDNF, GH2, GIGYF1, GLI2, GLP1R, GLUD2, GMIP, GOLGA4, GPALPP1, GPC5, GPR141, GPR37, GRIA4, GRIK2, GRIK4, GRK1, GRK5, GRM1, GRM6, GRTP1, GSK3A, GSX1, GTF2IRD2, GUCY1A2, GZMK, HCN1, HDAC7, HELZ2, HJURP, HLA-A, HLA-B, HMCN1, HMCN2, HMGN2, HPD, HPN, HPS3, HRG, HSPA6, HTR3D, HTT, HUWE1, HYDIN, IBTK, IFI30, IGF2R, IL12A, IL6ST, IMMP1L, INHBE, INPP5J, INPPL1, INTS5, IQCB1, IQCJ-SCHIP1, IREB2, IRS2, ISM2, ITGA6, ITGA8, IVL, JRK, KALRN, KCNA3, KCNH3, KCTD7, KHK, KIAA0408, KIAA1191, KIAA1328, KIAA1549, KIF17, KIF26B, KLHL17, KMT2C, KNDC1, KRAS, KRT10, KRTAP23-1, KRTAP5-5, LAMB1, LAMP1, LARGE2, LARP6, LCA5, LDLRAD2, LGSN, LIM2, LIPC, LOXHD1, LOXL4, LRGUK, LRP1B, LRRC18, LSP1, LTB4R, LYST, MADD, MAGEA10, MAGEC1, MAN2B1, MAP1LC3B2, MAP3K19, MAPK13, MAPK8IP1, MARCHF11, MAST4, MCAM, MCF2, MCF2L, MCMDC2, MCUR1, MED16, MED4, MEX3D, MIA2, MIB2, MICAL2, MIDN, MINAR1, MISP, MLX, MMP2, MN1, MOB1B, MOGS, MOV10, MOXD1, MROH6, MRPS10, MSTN, MTCL1, MTX1, MUC16, MUC2, MUC20, MUC3A, MUC4, MUC5AC, MUC6, MYBPC3, MYCBP2, MYD88, MYH7B, MYO3A, MYO6, MYOM3, MZT2A, NAGPA, NBAS, NBEA, NCALD, NCKAP5, NCOR2, NDUFAF4, NEB, NEDD1, NEIL3, NES, NETO1, NEU3, NEUROD4, NFATC2, NHSL3, NIBAN2, NINL, NIPBL, NKTR, NLRP11, NLRP3, NLRX1, NMBR, NME8, NOS2, NOTCH3, NPAS3, NPC1, NPHP4, NPHS2, NR4A3, NRP1, NRTN, NRXN1, NSA2, NT5C1B-RDH14, NUMA1, NYAP2, OAS2, OBSL1, OCM, ODAD2, OR10A7, OR10P1, OR2M5, OR4C3, OR4M1, OR51A7, OR52A5, OR52E6, OR6C3, OR6C74, OR7G2, OR8B2, OR8B3, OR9A4, OSCAR, OXCT2, PACSIN3, PADI1, PAK4, PARP15, PAXBP1, PCDH11X, PCDH15, PCDHGC4, PCLO, PCNX4, PDE4DIP, PDIA2, PDIA4, PDPR, PDZD2, PDZD9, PEX14, PGK2, PHF2, PHRF1, PIBF1, PIK3C2G, PIP4K2C, PITPNM2, PITRM1, PKD1, PKD2L1, PKDREJ, PKHD1, PLCD3, PLCH2, PLEC, PLEKHG2, PLEKHS1, PLIN4, PLK1, PLOD1, PMEL, PMS1, PNLIP, POLN, POLRMT, PPFIA2, PPM1K, PPP1R12C, PRAM1, PRB1, PRB2, PRDM13, PREX2, PRG4, PRIM2, PRKCQ, PRKD3, PRKG1, PRKN, PROZ, PRRC2C, PRSS2, PRSS56, PRTG, PSD3, PSG6, PSMB4, PTCD2, PTPRB, PTPRD, PTPRQ, PTPRT, PTX4, PUSL1, RAB11B, RAB3A, RAB3GAP1, RALGAPA2, RAPGEFL1, RARS1, RASGRP3, RASSF3, RBM25, RBM26, RCC1L, RCVRN, RECQL, RECQL5, RELN, RESF1, RGS8, RHBDL1, RHOT2, RIF1, RITA1, RNF150, RNF17, RNF214, RNF223, RNF43, RP1, RPAP2, RPS6KB2, RPS6KL1, RRH, RSPO4, RTN2, RTP5, RTTN, RXRG, RYR3, SALL1, SAMD1, SARDH, SAXO5, SBNO1, SCAMP4, SCN1A, SCN9A, SDC3, SDHA, SDK1, SEMA4A, SEMA4D, SEMA6C, SFSWAP, SGSM1, SHE, SHROOM1, SLAIN1, SLC12A7, SLC14A2, SLC16A8, SLC1A7, SLC38A7, SLC39A14, SLC39A4, SLC52A2, SLC5A1, SLC6A16, SLC8B1, SLCO2B1, SLIT3, SLITRK1, SMURF1, SMYD5, SNTG2, SORBS2, SOX4, SP8, SPARCL1, SPATA31D3, SPATA31H1, SPEG, SPSB4, SPTA1, SRGAP2, SRRM5, STAB2, STARD13, STARD5, STARD8, STAU1, STK40, STX16, STX3, STX5, SV2C, SYNE1, SYNE2, SYNE3, SYNGR4, SYNM, SYNPO, SYT16, SYTL3, TAF1B, TAF2, TAOK2, TAOK3, TBC1D2, TBC1D7, TBC1D9, TBCD, TBCK, TBP, TDRD5, TENM1, TEP1, TESPA1, TFPI, TG, TGM3, TGM4, TH, TICRR, TJAP1, TLX2, TM9SF4, TMEM114, TMEM132B, TMEM171, TMEM255B, TMEM260, TMEM278, TMPRSS3, TNFRSF14, TNFSF10, TNR, TP53, TP63, TPR, TPRX1, TRAFD1, TRAPPC6A, TREML2, TRIM49, TRIM61, TRIOBP, TRPC4, TRPM1, TRPM2, TRPM4, TSEN54, TSLIG2, TSPAN8, TSPYL4, TTC34, TTLL4, TTN, TULP3, TWIST1, TXNDC11, TYK2, UBE2C, UBE3B, UBR4, ULK4, UMODL1, UNC80, UPF2, URB2, UROC1, USP13, USP6, UTRN, VEGFC, VPS13A, VPS13B, VPS26B, VPS41, VPS50, VWA3B, VWA5B1, WASHC5, WDR91, WHAMM, WNT16, WSCD2, XIRP2, XPOT, XYLT1, YIPF1, YLPM1, ZBED11, ZBTB11, ZBTB16, ZBTB21, ZC3H8, ZEB2, ZFHX3, ZFP28, ZFP42, ZFYVE9, ZHX1, ZIC1, ZIC5, ZKSCAN7, ZNF205, ZNF211, ZNF236, ZNF25, ZNF268, ZNF318, ZNF324B, ZNF407, ZNF469, ZNF516, ZNF530, ZNF536, ZNF541, ZNF566, ZNF574, ZNF585B, ZNF587B, ZNF662, ZNF667, ZNF737, ZNF750, ZNF780A, ZNF799, ZNF816-ZNF321P, ZP4, ZSCAN2, ZSCAN22, ZSWIM5
Column: 13073_2019_654_MOESM2_ESM.xlsx-NCIH716_tsv-gene_name

Genes (1122): A2ML1, A4GALT, AADACL2, ABCB6, ABCC11, ABHD13, ABL1, ACADSB, ACOT11, ACSL6, ACSM4, ACTN1, ACTR6, ADAMTS1, ADAMTS2, ADAMTSL2, ADAMTSL4, ADCY3, ADCY7, ADGRA1, ADGRA2, ADGRA3, ADGRB3, ADGRE1, ADGRE3, ADH7, ADORA2B, ADRA1D, AFAP1L1, AGO2, AGRN, AHCTF1, AHNAK2, AKAP4, ALDH1L2, ALDH7A1, ALOX15B, ALPG, ALPK2, ALPP, AMBRA1, AMPH, ANAPC2, ANKIB1, ANKRD13D, ANKRD36, ANKRD39, ANKRD55, ANKS1A, ANO2, ANO5, ANO7, ANXA6, AP1M2, AP2A2, APBA3, APC, APC2, APOA4, APOB, APOBEC3A, APOOL, ARHGEF10, ARHGEF19, ARID2, ARID3B, ARMC5, ARMC7, ARMH1, ARPC2, ARPP21, ARSL, ASAP2, ASB14, ASB15, ASB16, ASCL3, ASIC3, ASPH, ASPM, ASPRV1, ATAD2B, ATAD3C, ATG16L2, ATG2A, ATG5, ATM, ATP11A, ATP11B, ATP13A5, ATP8B3, ATRN, ATXN7, AWAT2, AXIN2, BAG6, BCL11B, BFSP2, BICD2, BIRC6, BIVM-ERCC5, BLTP1, BMS1, BNIP5, BOP1, BORCS5, BPIFB4, BRAF, BRICD5, BRIP1, BRSK2, BSN, C11orf21, C12orf60, C1QTNF9, C1orf167, C1orf35, C2orf72, C5orf34, C8orf89, CACNA1C, CACNA1H, CALCR, CALCRL, CALHM5, CALR3, CAMTA1, CAPN11, CAPN14, CAPN9, CAPZA1, CARD6, CARF, CASR, CCDC124, CCDC144A, CCDC150, CCDC170, CCDC181, CCDC186, CCDC63, CCDC74B, CCNG2, CCNL2, CCT2, CCT5, CD101, CD82, CD93, CDA, CDC20B, CDC42BPG, CDC42EP4, CDC42EP5, CDH11, CDH2, CDK11B, CDK12, CDK18, CDKL5, CDSN, CEACAM20, CEACAM21, CEP128, CEP170, CEP350, CEP85, CERS4, CES4A, CES5A, CFAP100, CFAP46, CFAP58, CFC1, CHD5, CHD8, CHMP7, CHPT1, CHRM2, CHRNB2, CHST10, CHSY1, CIAO1, CIC, CILP2, CLCA4, CLCN6, CLCNKB, CLDN8, CLDN9, CLEC2A, CLK3, CLK4, CLSTN1, CLTC, CLUH, CMYA5, COG3, COL11A2, COL16A1, COL4A1, COL5A2, COL6A5, COL9A1, COPZ1, COQ6, COQ7, CPD, CPLANE1, CPNE9, CPT1A, CR1L, CREBRF, CRELD2, CREM, CRYGD, CSDE1, CSMD1, CSMD3, CTBP2, CTBS, CTDSPL2, CTNNA1, CTNNA2, CUBN, CUL9, CUX1, CWF19L1, CWF19L2, CYP2E1, CYP4F12, DCDC1, DCPS, DDAH2, DDIAS, DDX51, DENND10, DENND3, DENND5A, DEPDC5, DERA, DGAT2, DGKB, DGKH, DHPS, DIAPH3, DIDO1, DISP1, DKC1, DMP1, DMRT3, DNAAF3, DNAH1, DNAH2, DNAH5, DNAH7, DNAH9, DNAJC6, DNASE1L2, DPH6, DPP6, DPPA4, DPY19L1, DSTYK, DTX1, DYNC1H1, DYNC1I1, DZANK1, E2F2, EBLN2, ECM1, EFCAB6, EFHC2, EFR3B, EFTUD2, EGFR, EGR4, EHD1, EIF2AK4, EIF3K, ELK3, ELMOD3, EMSY, ENDOV, ENPP4, ENTHD1, ENTPD7, ENTREP2, ENTREP3, EPHB2, EPPK1, EPS8, EPX, EQTN, ERBB3, ERBIN, ERI1, ERI2, ESYT1, EXD2, EXO5, EXOC3L4, EXTL2, EYA1, EYS, FAAP20, FAHD2A, FAM135A, FAM161B, FAM209A, FANCA, FANCI, FCAMR, FCER1G, FCGBP, FEM1A, FEM1C, FER1L5, FFAR4, FGF3, FGFR2, FHAD1, FHIP2A, FIGNL1, FKBP10, FLG, FLG2, FLNC, FLRT3, FLT4, FMN1, FMN2, FNDC1, FNDC7, FOLR3, FPGT-TNNI3K, FPR3, FRK, FRMD4B, FRMPD2, FRRS1, FRYL, FSIP2, FTCD, FTO, FYB2, FZD5, GABBR1, GABPB2, GABRD, GAL3ST4, GALC, GBP2, GCDH, GCFC2, GJA1, GJB2, GJD2, GLB1L2, GLIS3, GLP1R, GLT6D1, GMEB2, GMIP, GNB2, GNPDA1, GOLGA3, GPATCH8, GPR152, GPR160, GPR161, GPR37L1, GPR63, GRAMD4, GRIN2D, GRM5, GSAP, GSC, GSDMD, GSDME, GSE1, GUCY2F, H2BC1, H3C13, HACL1, HAO1, HAS2, HAVCR2, HCFC2, HCN1, HDDC2, HEATR5B, HELZ2, HEPHL1, HERC2, HEXIM2, HGFAC, HGSNAT, HHIP, HIC1, HIP1R, HIPK2, HIVEP2, HK3, HLA-C, HLA-DQA1, HLA-DQA2, HLA-DRB5, HLA-E, HLA-F, HLX, HMCES, HMCN1, HMGCL, HNRNPM, HOOK1, HOXB9, HPCA, HPS3, HS3ST2, HS3ST3A1, HSD17B2, HSF4, HSH2D, IBTK, IFI44, IFT122, IGFALS, IGFLR1, IGLL1, IGSF3, IHO1, IL13RA2, IL1B, IL27RA, IL33R, IL37, IMPA2, INCA1, INF2, INPP4B, INPPL1, INSL5, IPO5, IQCH, IQGAP2, IQSEC1, IRAK1BP1, IRF3, ITFG2, ITGA9, ITGAD, ITIH1, ITIH3, ITPRID1, IZUMO3, JSRP1, KANK1, KANSL1, KAZN, KCNAB2, KCNJ18, KCNK7, KDM7A, KEL, KIAA1549, KIAA1671, KIAA2012, KIDINS220, KIF16B, KIF18B, KIF1C, KL, KLF17, KLHL12, KLK3, KMT2A, KMT2B, KMT2E, KPNA2, KRI1, KRT33B, KRT74, KRT78, KRT81, KRT86, KRTAP1-1, KRTAP1-3, KRTAP10-1, KRTAP10-10, KRTAP10-2, KRTAP6-2, L1TD1, LAMA1, LAMA2, LAMA3, LAMB1, LAMB3, LAMP1, LARGE2, LARP4, LDB3, LDHAL6B, LDLRAP1, LETM2, LGR4, LILRA1, LILRA2, LILRB1, LILRB2, LILRB3, LONP1, LOXHD1, LRFN3, LRIG2, LRIT1, LRP1B, LRP2, LRP4, LRRC39, LRRC40, LRRC49, LRRC4C, LRRC7, LRRC8E, LRRK1, LRRN4, LRRTM2, LRTM3, LSP1, LUZP1, LUZP2, LY75-CD302, LYSMD1, LZTFL1, MAGEE2, MAJIN, MAML2, MAMLD1, MAP1A, MAP1B, MAP1S, MAP3K14, MAP3K7CL, MAP3K8, MAPK10, MARCHF3, MCM2, MCM8, MDGA2, MDK, MED13, MED13L, MEDAG, MEGF8, METTL24, MGAM2, MGAT4B, MGP, MICAL2, MIPOL1, MKI67, MLH3, MLLT10, MMD, MMP10, MMP15, MMP21, MMRN2, MOGAT1, MPDU1, MRGPRF, MRPL12, MRPS11, MSH6, MT1HL1, MTARC1, MTCL1, MTPAP, MTSS1, MUC16, MUC3A, MUC4, MUC5AC, MUC5B, MUC6, MUSK, MYBBP1A, MYBPC2, MYH10, MYH14, MYH7, MYO10, MYO1E, MYO7A, MYOM1, MYPOP, MZF1, NAA16, NAA20, NAALADL1, NAGK, NALF1, NAV1, NBEAL1, NCAM1, NCKAP5, NCOR1, NCSTN, NDRG2, NDUFAF7, NDUFV1, NEB, NELL1, NELL2, NEURL1B, NEURL4, NFASC, NFATC1, NFIA, NFKBIE, NFX1, NHSL1, NIBAN1, NID2, NIF3L1, NINL, NKPD1, NKX2-8, NLN, NLRP14, NLRP2, NLRP6, NOD2, NOL6, NOPCHAP1, NOS2, NOTCH3, NPAP1, NPAT, NPEPL1, NPHS1, NPPC, NPTX1, NR0B1, NRG3, NRK, NRXN2, NSD1, NSMCE1, NT5DC2, NTAQ1, NUDT16, NUF2, NUP210, NUTM2F, NYAP2, OBI1, OBSCN, OCA2, OGFR, OLFM2, OPA1, OR10A6, OR10G2, OR13C2, OR13C3, OR14A16, OR1G1, OR1I1, OR2T3, OR4A5, OR51B2, OR51B5, OR52A5, OR52N5, OR5AU1, OR5D13, OR5H1, OR5J2, OR5M11, OR5T3, OR5W2, OR6C3, OR7D2, OR8S1, OTOG, OTOGL, OTUB1, OXCT2, P2RX4, PABPC3, PACC1, PAGE3, PALLD, PAN2, PARL, PARP10, PARP2, PARPBP, PASD1, PATE3, PCDH15, PCDH18, PCDH20, PCDHA1, PCDHA10, PCDHA11, PCDHA4, PCDHA7, PCDHB9, PCDHGA11, PCDHGA7, PCF11, PCM1, PCNX1, PCSK4, PDE3B, PDGFRA, PFKP, PGLYRP4, PHF20L1, PHIP, PIAS4, PIK3CD, PIK3R4, PITPNM3, PKD1, PKD1L1, PKN3, PLA2G2F, PLA2G7, PLAGL1, PLCG1, PLCH2, PLD5, PLEK2, PLEKHA6, PLEKHG3, PLPPR4, PLPPR5, PLSCR4, PNLIPRP3, PNPLA7, PNPT1, POLD1, POLR2A, POLR3F, PON2, POP1, PPAN-P2RY11, PPFIBP2, PPM1D, PPP1R10, PPP1R13B, PPP1R36, PPP1R9A, PPRC1, PRB1, PRB2, PRB3, PRDM9, PRKCG, PRMT3, PROB1, PROSER3, PROX1, PRR23A, PRR30, PRR5-ARHGAP8, PRRG2, PRSS12, PRSS57, PRTG, PSG1, PTCHD3, PTDSS2, PTH2R, PTPN23, PTPN3, PTPRA, PTPRE, PTPRF, PTPRU, PURB, QRICH2, RAB3IP, RALGAPA2, RAPGEFL1, RARS2, RASA1, RASIP1, RASSF1, RAVER1, RBBP8, RBM26, RBM43, RBMX, RBP3, RBPJL, RCVRN, RDH12, REDIC1, REEP6, RELN, RERE, RET, RFX2, RFXANK, RGS22, RHAG, RHCG, RHEX, RIMS1, RIMS2, RMDN3, RNF139, RNF213, RNF25, RNF39, RPL3L, RPS24, RPS6KA2, RTN1, RTN4, RTTN, RUFY2, RUNDC1, RYR1, RYR2, S100A7, SAFB2, SAMSN1, SARDH, SCIN, SCN10A, SCN1A, SCNN1B, SCTR, SCUBE1, SCYL2, SDHA, SDK2, SEC13, SEC23B, SEC31B, SEMA4B, SEMA7A, SERAC1, SERPINA3, SERPINA5, SERPINB6, SESN2, SETD2, SETD5, SHANK2, SHC3, SHPRH, SIGLEC6, SIGLEC7, SIGLEC8, SIPA1L1, SIPA1L2, SKIC3, SKIL, SLC15A1, SLC17A8, SLC19A2, SLC1A3, SLC22A24, SLC22A25, SLC23A3, SLC24A1, SLC25A16, SLC25A17, SLC25A29, SLC25A33, SLC26A9, SLC27A6, SLC45A2, SLC4A9, SLC52A3, SLC6A19, SLC71A1, SLC9A4, SLCO1B3, SMCR8, SMIM17, SMYD5, SNAP47, SNCAIP, SNRNP40, SNTG2, SORCS1, SP110, SP2, SPAG1, SPATA17, SPATA20, SPATA7, SPATS2L, SPEF2, SPEG, SPMAP2, SPPL2B, SPRING1, SPTB, SRCIN1, SSH2, ST3GAL3, ST8SIA5, STAB1, STAB2, STAM, STAP2, STARD9, STAT2, STAT4, STING1, STK17A, STON1-GTF2A1L, STOX1, STRA6, STT3B, STX10, SUPT5H, SV2B, SVIL, SYAP1, SYNE2, SYNE3, SYT10, SYT11, SYT3, SZT2, TACC3, TAF11, TAP1, TAS2R8, TAS2R9, TBC1D23, TBC1D32, TBL3, TBX18, TCEAL4, TCP11L2, TDRD1, TEDC1, TEFM, TEKT5, TENM2, TENM4, TFDP1, TGFB3, TGM2, THAP11, THBS3, THEMIS2, THOC3, THSD4, TIAM2, TICAM1, TICRR, TKFC, TMBIM1, TMC3, TMC5, TMCO4, TMEM102, TMEM107, TMEM132C, TMEM156, TMEM168, TMEM178B, TMEM217, TMEM232, TMEM255B, TMEM26, TMEM54, TMEM94, TMF1, TMPRSS13, TMPRSS5, TMTC2, TNC, TNK2, TNRC18, TNS1, TOGARAM1, TONSL, TOPAZ1, TOR1AIP1, TOX2, TP53, TPCN2, TRAF3, TRAM1L1, TREH, TREML2, TRIM37, TRIM49B, TRIM56, TRIM67, TRIP4, TRPV1, TRPV3, TRRAP, TSC2, TSKU, TSNARE1, TSPOAP1, TTBK1, TTC23L, TTC33, TTC39B, TTC7B, TTI2, TTN, TUBB2A, TUBB4A, TUBGCP3, TUBGCP6, TUFT1, TXNDC11, TXNRD2, TXNRD3, UBE2O, UBL4B, UBN2, UBOX5, UGGT1, UGT3A2, UNC13B, UNC13C, UNC79, UNC80, UPK1A, UQCRC1, USF3, USH1C, USH2A, USP2, USP29, USP32, USP36, USP39, USP4, USPL1, VCAN, VENTX, VIPR2, VPS18, VPS33A, VPS39, VPS53, VRTN, VWA5B2, VWC2, VWF, WAC, WDFY4, WDR19, WDR46, WDR64, WFDC1, WNK2, WRNIP1, XRN1, YAE1, YBX3, YES1, YIF1B, ZBBX, ZBTB26, ZBTB46, ZBTB47, ZC2HC1C, ZC3H12A, ZFP57, ZFP64, ZFP91, ZFPM1, ZGLP1, ZGRF1, ZIC4, ZMYND8, ZNF180, ZNF20, ZNF211, ZNF224, ZNF276, ZNF326, ZNF391, ZNF404, ZNF408, ZNF415, ZNF44, ZNF443, ZNF469, ZNF521, ZNF532, ZNF534, ZNF541, ZNF544, ZNF560, ZNF565, ZNF592, ZNF598, ZNF600, ZNF616, ZNF653, ZNF655, ZNF737, ZNF750, ZNF773, ZNF804B, ZNF808, ZNF844, ZNF845, ZNF862, ZNFX1, ZZEF1
Column: 13073_2019_654_MOESM2_ESM.xlsx-OUMS23_tsv-gene_name

Genes (573): AAR2, ABCC6, ADAMTS5, ADAP1, ADCY4, ADCY8, ADGB, ADGRE1, ADGRF1, ADH6, AKAP4, ALPL, ANKRD50, ANKRD61, ANKRD63, ANXA11, AP3M2, AP5Z1, APBA2, APC, APOLD1, ARFGEF2, ARFIP2, ARHGAP33, ARID3A, ARL5C, ARPP21, ASAH2, ASIC1, ASIC5, ASNSD1, ATF4, ATG2A, ATP10A, ATP2B2, ATP6V0B, ATP8A2, ATXN1, BAIAP3, BAMBI, BEAN1, BEND5, BEST2, BLM, BNIP5, BRCA1, BRCC3, BRD2, BRSK2, BRWD1, C11orf91, C11orf96, C1QTNF8, C1QTNF9, C1QTNF9B, C1orf116, C1orf94, C8orf76, CADM4, CAGE1, CALD1, CAMKK2, CARD14, CCDC15, CCDC80, CCDC81, CCSER2, CD177, CDC16, CDC42BPB, CDCP1, CDH17, CDK2AP2, CDON, CEBPZ, CECR2, CELSR3, CEP250, CEP89, CERS5, CES1, CFAP251, CFAP46, CFAP53, CFAP69, CFAP70, CGNL1, CHD4, CHPF2, CHURC1-FNTB, CKAP4, CLDN18, CLGN, CLSPN, CNGA3, CNOT9, CNPY1, CNTD1, CNTFR, CNTRL, COBL, COL28A1, COL8A1, COQ8A, CR2, CRBN, CREB3L3, CROCC, CRYBA2, CRYBB3, CRYBG2, CRYBG3, CSMD3, CWH43, CYC1, CYP2C9, DAB2IP, DBF4, DCLK2, DDHD2, DDN, DENND1B, DENND2A, DENND4B, DGAT1, DGKA, DHDH, DIPK1A, DISC1, DISP2, DMBT1, DMD, DMRT1, DMXL2, DNAH11, DNAH17, DNAH7, DNAH9, DNAJB7, DNHD1, DOCK4, DOCK7, DPP6, DRD5, DUSP5, DYNC1H1, DZANK1, ECE2, EFHD1, EGFLAM, EIF2D, EIF4G1, ELAPOR1, ELMO3, EML4, EPHA6, EPHB3, EPPK1, ERO1A, EVA1C, EXPH5, EXTL1, EXTL2, F8, FADS6, FAM120C, FAM181A, FANCF, FARP1, FASN, FASTKD2, FAT2, FAT4, FBN1, FBXW9, FCRL3, FDXACB1, FGD2, FGFR1, FHOD3, FKBP15, FLACC1, FLG, FLNC, FLRT2, FMN2, FMO5, FN1, FNIP2, FOXO1, FRMPD3, FTCD, FTSJ3, FYN, FZD2, GAK, GARIN2, GAS6, GDPD2, GFER, GFRA1, GGACT, GKAP1, GLYATL3, GNL1, GPC2, GPNMB, GPR162, GPR20, GPR21, GPR32, GPRC5A, GRAMD1A, GRID2, GRIN2C, GSK3B, GTF2B, GTF3C1, GTF3C4, HECTD3, HERC1, HIBADH, HIP1R, HIVEP1, HLA-C, HLA-DQB2, HMGN5, HNF1A, HPS5, HRCT1, HS3ST3B1, HSD17B13, HSD17B8, HTR3D, HYKK, IFI16, IFNA16, IFNA17, IFT122, IGFN1, IGSF5, IKBKE, IL12RB1, IL17F, IL17RC, IQCF6, IQGAP3, IRF2BPL, ISM2, ITFG2, ITGA7, ITIH6, ITLN2, JARID2, KAT6B, KAT8, KATNIP, KCNK10, KCNRG, KCNT1, KCTD1, KCTD20, KIAA0825, KIF24, KIF25, KLHDC4, KNCN, KRABD2, KRAS, KRT2, KRT5, KRT85, L1CAM, LAMA5, LCNL1, LDAH, LILRA2, LINGO4, LINS1, LMNTD2, LRAT, LRRC40, LRRK2, LTAP1, LTBP1, LUZP4, LY6K, MADD, MAGEA8, MAGEE1, MAGEE2, MAGEL2, MAGT1, MAPK12, MAPK8IP2, MARK4, MAZ, MB, MBD5, MC3R, MFGE8, MIB2, MICAL3, MMAA, MMP17, MMS19, MOGAT2, MORC4, MPI, MRGPRG, MRM3, MROH2A, MS4A4A, MSGN1, MSH5, MTHFD1, MTMR8, MTO1, MTRF1, MUC12, MUC2, MUC20, MUC22, MUC3A, MUC4, MUC6, MYH1, MYH8, MYO3B, MYO7B, NAGA, NAGPA, NBAS, NCAPD3, NCAPH2, NCK1, NEB, NECTIN3, NEK9, NELL1, NEUROD4, NF1, NFAT5, NFRKB, NKRF, NLRP3, NLRP7, NNT, NTRK1, NTRK3, NUMA1, NUP205, NUP210L, NUP58, NWD2, OBSCN, OBSL1, OIT3, OR10G8, OR10K2, OR13C2, OR4C46, OR51V1, OR56A4, OTX1, PADI3, PALM2AKAP2, PARG, PCARE, PCDH15, PCDH18, PCDH19, PCDHA10, PCDHA12, PCDHGA8, PCOLCE, PDE1B, PDIA6, PDZD2, PEX26, PGGHG, PHF2, PHLPP1, PIK3C2G, PIWIL1, PKD1, PKD2, PKHD1, PKHD1L1, PKN2, PLA2G4A, PLA2G4F, PLCH1, PLCH2, PLEKHA6, PLEKHB1, PLXNA2, PLXNB3, PNPLA6, POLG, POLR1A, POLR2D, POMK, PPFIA3, PPP1R2, PPP2R2D, PPP6R1, PRB1, PRB3, PRG4, PRLHR, PRMT8, PSG1, PSMB8, PSME4, PTCHD1, PTPRS, PTRH1, PXN, PYGO1, RAB42, RADX, RAI1, RAMP1, RANBP17, RBBP6, RBMS3, RCBTB1, RGPD8, RHBDF1, RMND5B, RNF19B, RNGTT, ROM1, RPS6KA6, RPTN, RRN3, RRP12, RTP1, RUBCN, SAMD11, SAMD4A, SAMD9L, SCN2A, SCNN1B, SCRIB, SCYL2, SDR42E1, SEC16B, SERPINC1, SERPINE2, SETD1A, SEZ6, SH3TC1, SHCBP1L, SLAMF1, SLC12A5, SLC12A9, SLC16A9, SLC1A6, SLC26A5, SLC26A9, SLC30A2, SLC34A2, SLC35F3, SLC39A11, SLC44A5, SLC45A1, SLC4A3, SLC4A4, SLC9A1, SLC9D1, SLFN11, SLFN13, SLITRK5, SMC3, SMG7, SMOC2, SNORC, SPACA1, SPAG17, SPECC1, SPEG, SPIRE2, SPRTN, SREBF2, SSH2, STAB2, STAT4, STEAP1, SULF1, SUPT6H, SYNJ2, SYNM, TAF8, TAMALIN, TAS2R13, TBC1D16, TBC1D5, TCF7L2, TDRD5, TENM1, TFIP11, TGFB2, TGIF2, TGM5, THEM4, THOC2, TIMM22, TK1, TMEM132D, TMEM176A, TMEM207, TMEM255B, TMEM95, TMPRSS3, TMPRSS6, TNFRSF21, TNS3, TOM1L2, TP53, TPM3, TPP1, TREML1, TRHDE, TRIM17, TRIM37, TRIM61, TRIM63, TRIML2, TSLIG3A, TSPAN17, TTK, TTN, UBE2L6, UBE2T, UBQLN4, UBQLNL, UNC80, URB1, UROC1, USH1C, USP2, USP27X, USP7, UTP20, VIRMA, VN1R2, VPS18, VWA2, WDFY4, WDR19, XPO6, ZBED4, ZBTB20, ZBTB41, ZC3HAV1, ZCCHC8, ZDBF2, ZFC3H1, ZFHX2, ZFHX4, ZFPM1, ZFR2, ZNF224, ZNF268, ZNF471, ZNF496, ZNF541, ZNF57, ZNF638, ZNF736, ZNF763
Column: 13073_2019_654_MOESM2_ESM.xlsx-OXCO3_tsv-gene_name

Paper: PMC6599263 (part 9 of 14)
